Paper: PMC7679990 (part 2 of 4)
Gene lists read by software from the paper's tables and supplementary files (Rummagene). Names were converted to human gene symbols, whatever the organism studied; row order is not kept.

Column: 13073_2020_799_MOESM4_ESM.xlsx-TBL_leukG1_vs_proBG1-gene
Genes (839): AKAP13 AP3S1 HLA-DOA SAP18 IFI35 LST1 DOCK8 GLRX TSPAN7 TKT TBC1D10C CD37 DBI FXYD2 RNPS1 MILR1 RAB5C RPS2 SLC27A3 MAX MAD2L2 DEPP1 SLC25A26 DRAM1 PTK2 RPL34 SEC13 ZNF207 COX8A LTB UBE2I MT-ND4L AP1S2 RPL37 WBP1L PFDN4 SOX4 MT-ND1 YWHAB BRK1 SEPTIN6 ARID5B PCNP DIPK1B CMTM8 SRRM2 PCLO REXO2 RPS18 P2RY8 UFC1 TLE1 CSRNP1 DYNLL1 ACTG1 LIMD2 SLC35E3 EIF4B ATP5F1D SUMO3 MEF2C RPLP2 RPL8 CALM3 ATP5MF PPIB ABHD3 CMTM2 NMT1 EGFL7 POMP ARGLU1 LAMTOR5 RPL29 TSPO SMAGP HEMGN MPP1 MRPL51 SLC75A1 HNRNPA1 DPEP1 GNG11 SMAD1 LY6E PPP1R18 EEF1D NEGR1 HLA-C RPL10 RAB11A NARF SEMA6A RPL31 BRD2 MT1X DEF6 RPL14 PKN1 CAP1 ARID5A STIP1 RPS21 SELENOT BTN2A2 BLCAP SOD2 CD58 GNG5 MACROD2 MPPED2 RPL15 CNBP SASH3 UQCRH ADA RHOC INO80C LYSMD2 PKM CALHM6 CSNK1D RPL35A RPL39 NASP CD9 PKIG TMEM179B CALU PHF20 ARPC5 RPL18A EMC10 RPL5 ATP5F1A NDUFA2 CD19 CYB5B WDR83OS FAM241A UBA7 SEC61B KIF5B ERO1B VDAC2 MYLK SF3B6 RPSA SLC25A3 ARHGAP30 SHISA5 PTBP1 UQCRFS1 BST2 BCL11A DNTT ANKRD11 ATP5MK SNRPD2 POLR2L TRIR RAG2 SLC44A1 RAB8A ATP5PB B2M MRPS7 RSBN1L HLA-DQA1 LDLRAD4 ANP32A IL2RG KLF10 CARD19 RPS25 HACD1 TOMM7 UBE2L6 FTL SDC2 ARRDC3 HBA1 NPR1 CHCHD2 YWHAE SLC39A3 EXOC7 ARHGAP29 CD99 BAZ1A RPS3A YWHAQ RTN4 ITSN2 FNBP1 VPREB3 ALOX5 WDR45B TGFB1I1 TCFL5 RPL27A EEF1B2 SP100 SOD1 PDE4B PRKCB CMTM3 JPT1 ISG15 VMA22 GNPTAB RSL24D1 EMP3 RPS27 PIK3C3 RPS5 HSD17B11 EIF3M SET TMSB10 CHCHD7 FTH1 RPL22 JCHAIN TPM3 S100A16 PPIA NDUFA5 RPS7 ENSA NKAIN4 H2AZ2 SMDT1 H3-3B ZNF672 ITGA6 ACTN1 TALDO1 CBX3 PYHIN1 RPS15A CD200 RPL11 MIB1 RPL36 TERF2 HHEX RPS23 TRIM27 MRPL20 TUBA1A HEXB TMED2 TAPBP RPA2 CD79A RAD23A SERPINB9 TXN WIPF1 AKAP12 GAPDH RASGRP2 IDI1 DRAP1 GNAI2 MAGED2 HDAC7 MIS18BP1 ATP5PO TCF4 ISG20 CIAO3 SSBP1 SEPHS2 ARHGAP45 RPL18 GLG1 RPS4Y2 PPM1K HAP1 TCL1B IRF7 DDAH2 TMEM14C SRP14 LAIR1 RPS29 PNN ARMH1 PPP1R12A ST13 APP RPL10A PPP1R14B TRAF3IP2 TPT1 NOSIP RPN2 EPSTI1 SUMO1 KLF3 SWAP70 BTBD3 SLC25A37 TLE3 SEC61G PHB1 ENY2 NDUFA1 SAMSN1 RPL30 MT-CO3 MT-ATP6 HLA-DMA HSPB1 DUSP26 BAG6 MIF CYTH4 PSME2 SH3BP5 RNF213 BCL7A ATP6V1F CIITA SERBP1 TPI1 PAIP2 CCNL1 LYL1 MTCH1 SRSF11 LRRFIP1 ATP6V0D1 H2BC5 SNX5 DEK MME MT-ND3 TBCA EIF4A2 HMHB1 RPS27A MACROH2A1 GPX1 PTEN OAZ1 USP11 SERPINB1 ATP5F1B SRP9 POLR2J3 JTB KHDRBS1 LPAR6 ZMYND8 RNF139 VDAC1 NAP1L1 PTPN6 FCGRT ITM2A CSNK2B CCN2 OCIAD2 HLA-F PSMA4 RNF43 ACTB RPL36A HLA-A AIF1 EIF3H VPS28 ITM2B C11orf58 TCL1A MND1 CNDP2 VPS26B TOMM22 MARCKSL1 LONP2 KPNB1 TNK2 SOCS2 INPP5D PRDX5 HMGB2 RBBP4 SH3GLB2 IFI6 ZNF22 SSU72 PNRC1 CD74 CXCR4 DUT RPL7 MX1 FYB1 RPLP0 COX7B SQSTM1 CD22 CNPY3 SMARCB1 PSMB5 FXYD5 RPL19 RAC1 SERP1 WTAP IKZF1 INTS3 IFI16 EIF1 MT-CO1 ECH1 PCDH9 SNRPF ATP5PF SHFL FADS3 PGAM1 LYRM4 ABRACL CPNE2 TUBA1B HLA-DRB1 RPL12 ARPC1B C12orf57 LCN8 HBB CMTM7 DDX46 ERV3-1 DHTKD1 ATP5MJ RUNX1 TMBIM6 CYTL1 H1-0 SNRPG PPP1CA SLC25A11 PRDX6 HINT1 RNF5 IGLL1 NENF SNRPB2 RACK1 STK32B SLC25A39 RAB4B QRSL1 BTG2 INSR BTK RPL22L1 SARDH ATP6V0E1 FAM107B SLC43A3 VGLL4 DONSON SSR2 MIDEAS SF1 GIMAP4 STMN1 EEF2 PTP4A3 GADD45A HLA-E NPY TUBB MAP1LC3B INKA1 HNRNPA0 RPL26 BAZ2A COMMD6 TXNIP HIGD2A VAMP2 EIF2A TLE4 RGS2 MLXIP SIAH2 PARK7 KLF6 EID1 BID RPL28 IRAG1 SRSF6 ZDHHC3 PRSS1 TMA7 CD38 HLA-DPB1 RPL13A CD47 CSRP2 VAMP5 ESD EVL TGFB1 SUSD3 JUND ARHGAP24 CAPG CARHSP1 DENR VAV1 NEIL1 PDLIM7 CFAP251 DNAJA1 SRRM1 DENND3 HMGN2 PYURF TCEA1 CTSS MZT2B TIFA PTPN18 HBA2 ARID3A LHPP ARL11 NACA ODC1 RTRAF RPS11 TECR GRN CALD1 NDUFB10 OSTC LITAF AKR1A1 BCLAF1 POLR3GL CD27 IGFBP7 DAD1 BTF3 ARPP21 BORCS7 GSTP1 COX5A CORO1B TMEM156 MT-ND2 RPL3 H2BC21 ARRB2 SEC63 HLA-DMB RPL24 RPS16 NECAP2 POLA2 TMPRSS15 ATF4 CNPY2 HSPE1 NDUFS5 RPS26 EIF3K NDUFB7 LILRA2 RHOH TPP1 RPS24 JUN COXFA4 NUDT3 PRPF38B RPS13 GHITM SCAMP2 STAG3 SH3BGRL TMPO CLEC11A SNRPB GPSM3 COA3 TSNAX FUCA1 GTF3A PSMB9 BTN3A2 PSMB10 TRA2B RPS28 GYPC ALDOA SMIM26 SNRNP27 MSH6 ATP5ME CBFA2T3 SRSF4 MPRIP POLD4 RPLP1 RCBTB2 HNRNPF PSMA1 RPS19 RPS15 ZNF580 MT-CO2 A1BG ZNF91 HLA-DOB ATP5F1C SRSF7 CYGB UBASH3B RHOF MATR3 TMED6 UBE2F RPS9 NDUFB4 HLA-DQB1 DPYSL2 SFPQ SCAND1 RPL32 COX4I1 UBA52 CNN2 NRN1 RPL23A MT-ND4 SEPTIN7 RCSD1 RPL7A SLC25A5 CD63 CDK4 UBE2D3 SRGN TMSB4X CD53 SPCS1 P2RX5 SPINT2 NDUFB11 PRDX1 RPS12 CHD7 BIN1 SELENOF UQCRQ RPS3 MGMT FGFR1OP2 RPL21 VIM TMEM243 RABAC1 SETD4 WASF2 HLA-DPA1 MTDH AMD1 BAALC CALM1 VPREB1 AKNA HLA-DRA ACAP1 RNASET2 MBTPS1 HP1BP3 MRPS18B ATP1B3 JAK1 LAT2 CD52 SELL UPF2 LAPTM4A IGLL5 FKBP1A VASP C19orf53 EIF4G2 TPM4 FBXW7 JUP EPC1 CHD2 NICOL1 EIF3D IFI44L MDM4 UBE2J1 MSN H2BC12 LAPTM5 GNA15 UBXN1 CCT8 BRD3 NDUFB1 MSI2 SMC3 SRSF5 PET100 CLIC1 ACP1 RAN P4HA2 UXT PRX CD79B IFITM2 HNRNPR MDK MYO10 CUTA ITM2C ZFP36L2 GPBP1 ATP5MC1 ATP5MC3 ORAI2 ZNF706 WFS1 KRT10 FRMD4B ANKRD28 AGPAT2 BANF1 IDH2 H4C3 SMAP2 NME4 XAF1 EIF5A RGS19 SNRPE WSB1 TXNRD1 SCN3A SNX3 SON HCST YPEL5 EIF3E NCF4 TIMM13 LSM7 HNRNPA3 GSN HMGA1 BNIP3L RHOA BANK1 NUMB SRSF9 CKLF RPL36AL HNRNPU PHYH M6PR RFX5 MYADM AP1B1 CYFIP2 SARAF COX7A2L FHIT ADAR GRINA TAP1 PLAC8 TFPI MRPL18 PSMB7 N4BP2L2 TMED9 GADD45B NPM1 ICAM3 RAP1B RANBP1 CEP68 RPS14 EIF1B CHCHD10 CARD8 RPS8 UQCRB TMEM123 MAF1 H2AC6 RPS6 RPS4X PTMA LDHB NEMF ERG PIK3IP1 RTF1 DDX18 ATP5MG ATP6V0B RAC2 NDUFB2 TLE5 RPS20 RBM3 ITGB1BP1 ARFGAP2 CFL1 SAT2 MT-CYB RFLNB TOP2B OSGEP RILPL2 RNH1 HLA-B EIPR1 ATF6B

Column: 13073_2020_799_MOESM4_ESM.xlsx-TBL_leukG2MS_vs_proBG2MS-gene
Genes (1408): RAB1A INO80 SGO1 MID1IP1 LTB GHITM GRK5 TOP2B KIF23 HBG2 CIP2A RB1 XRCC5 HMGXB4 CYRIB BIRC7 HBA2 CCNE2 ARL4A TSC22D3 PAFAH1B3 HLA-DOA UBE2D3 RPL37A TSPAN7 SRP14 FERMT3 SF1 RPL30 CANX RPLP2 SH3GLB2 PLIN2 GTSE1 ITGA6 ANP32A MT-ND4 TAGLN2 FCMR EMP2 HNRNPH2 NDUFA1 COX17 NRIP1 HLA-DMB CDCA3 CKS1B ARL6IP6 PDIA3 SAMSN1 FIS1 NDUFB4 RPL22 HSP90AB1 ATF6B MSH6 IGLL5 NMT2 AP1S2 MPHOSPH8 CCT6A S100A6 TXN VGLL4 CORO1A BLOC1S1 DCTN3 ELOC GCLM CCT7 GIMAP4 BNIP3L ISG15 LSM6 H2BC15 EIF4A2 SNRPD2 CCDC81 MTCH1 HNRNPC GABPB1 N4BP2L1 KIF11 HMGN5 PSMB5 CENPN EID1 FAM89B LRRFIP1 MYCBP2 YEATS4 LRRC26 CENPM LSM3 PPCS BORCS7 ZFP91 TMEM39B LCP1 UBE2V2 BRI3 WDR45B CLSPN ENG GPN3 CPT1A IRF8 MCM4 LMNB1 SRSF6 OTUD1 TMEM50A LSM5 SPC25 CLEC2B PSAP TMEM219 COX7B NPR1 SELENOW KRR1 UBB FABP5 SAE1 CPNE2 CCN2 PRDX6 MICOS10 TPX2 AP1B1 CCDC34 NRBP1 MED30 UCP2 GDI2 LY6E ARHGAP45 COX8A USP11 CENPK DYNLT2B PPA1 STIM2 GRAMD1A RPL4 UBE2F CTNNAL1 HNRNPDL LBH GNAI2 TFDP1 SH3KBP1 NIPSNAP3A GALNT2 THOC7 POMP PSMC3 PPM1K SNRPC SPC24 RPL36AL BIRC5 IFITM2 ERH TCP1 FAU PRKDC IGF2BP1 MZB1 CCNDBP1 TFPI ECM1 SNAP23 ZWINT ARFGAP2 PTAR1 MT-ND3 BLOC1S4 NCAPG SEPTIN11 CNOT1 ANKRD28 DHX15 ERG NDUFB11 MTHFD2 PCNP TXNDC12 CKLF IFI6 PRC1 PMAIP1 PPHLN1 ACP1 HLA-DPB1 MPG PSMB3 ARLN EPOR CBX6 NDUFA9 C8orf88 TP53 TXNIP BANK1 CTHRC1 HLA-DMA INTS10 ATAD5 MSN ARHGAP4 CERS4 BRCA2 BDH1 TMEM147 RPS7 KLF6 DYNLL1 RBM3 TMX1 BEX3 PRKACB HSPD1 GMPS FKBP3 GGNBP2 CCNB2 SVIP HAUS1 ATIC RASAL3 DAZAP2 DUSP6 RFLNB KLF3 FCHSD2 DRC8 TGFB1 RNF5 RAB13 ATP6V0E1 CBX3 NDUFB1 PCTP GEMIN7 IMP3 CMSS1 HELLS NUBP1 HCST FKBP1A SYNGR1 TFEB NDUFB6 H2AZ1 ATP5F1C PTGES3 YPEL5 JPT1 TARS2 BCL7A MRPL49 PPM1G CDCA7 H1-0 RPL13 CYTL1 TGFB1I1 PPP2R3C PSMA6 DLGAP5 ATXN10 HSP90AA1 TNIP2 PIM1 MARCHF6 EFNA4 BTK PTK2B STAG1 PPDPF NDUFB3 CSK REXO2 PIN1 FH CXCR4 EEF1A1 CMTM2 FXYD5 TPI1 HLA-DPA1 RPL10 SCAMP2 CD47 SAC3D1 PPIA RPS5 RAN UBE2M NOP58 HSPE1 RNPEPL1 ORAI3 TNFRSF21 RTN4 SMIM14 UCK2 RPS24 SKA2 CD74 XRCC6 DAZAP1 EIF3A ABHD3 KHDRBS3 UQCRH TSC22D4 EGLN2 BAG6 HSP90B1 RPL17 IRAG1 HMGN2 CXXC5 EEF1B2 ENO1 NUCB1 AMD1 SLC25A39 YWHAB RTRAF HCK MRPL23 KTN1 TBC1D9 CDK1 BRK1 BCAT2 POLD4 ARMH1 MND1 PPP1CA TAFA5 TCFL5 FUCA1 MATR3 PAQR4 VASP PSD3 CACYBP CD19 PSMD7 RAD23B ATP5F1A LAIR1 ZFYVE21 RBBP4 CD37 PRKRA RNH1 PSIP1 SHISA5 RNF181 SH2D4B CCS EMP3 OCIAD2 CYC1 N4BP2 PDS5A LSM4 EEF2 GPX1 BLVRA CCDC117 CDK6 SMAGP GTF2I AIMP1 DARS1 RTN3 RBMX PNISR CKS2 FKBP8 GGA2 INSR MYL12B MAGED2 CCT2 ING1 HLA-DQA1 PA2G4 RPL26 SUPT16H UBA2 DECR1 TLE1 RPA2 UBE2E3 IP6K2 NENF MARCKSL1 ING2 RBBP8 PLEKHG4B KHDC4 MSI2 MX2 KLF10 CDCA5 RPS12 MZT2A NPY UCHL5 HDAC7 IL1B PHB2 LAMTOR4 ST6GALNAC4 COX7A2 EXOSC4 TMEM256 GLRX EXOSC8 WBP1L JAK1 NGLY1 GAPT TIMM8B CORO1B MILR1 HNRNPH3 CDCA7L MAD2L2 SCARF1 RRM2 DTYMK PKIG SREK1 NOSIP PRPS2 HLA-A GSN BCL6B TM7SF3 BZW1 GATA2 TCEAL8 CSF3R SIPA1 CPXM1 RPS19 AP1S1 ATAD2 AGPAT2 CCDC167 TMEM179B MYADM SMC3 SLC75A1 INKA1 DPEP1 LUC7L3 RPS21 H4C3 EFNA1 RANGRF PAICS SERP1 PDLIM2 POLR2I RPS18 NEIL1 PHGDH MCUB ARPC5 RFC1 ATG3 IMMT HADH VIM HMHB1 BAX RPA3 RBBP7 GABARAPL2 SSBP1 ATP5MC3 TRA2B ARL6IP1 YWHAQ NDUFA2 RPL7A CD79B RERGL RPL15 PTMA HHEX CDK2 CYFIP2 NT5DC1 ICAM3 EHD2 SNRPD3 LYRM4 MNS1 UXS1 SNRPA1 ARRB2 RPL23A SOD1 EGFL7 ETFB FTL ANP32B H2AC20 CNPY3 CTBP2 ANKRD12 PRPF19 RPL12 CDC20 NUDT3 HNRNPD RPL13A WIPF1 GNG11 EMC10 POLE3 SRP72 SHFL CLN8 H1-5 TK1 CBX5 CEBPB DPP7 GTF2A2 HAGH GNA15 NR3C1 ELK3 AFDN RPS13 HNRNPM GAB1 TERF2 TTC3 NAA38 WSB1 POLR2L APOLD1 SKP1 BIN1 ATP5MG HPF1 LPAR6 CTCF MT-CO1 CKAP2 SAT2 TCF19 AKAP12 SNRPB ACTB VDAC3 CNR2 SPI1 CMTM7 BTF3 SLC25A3 ARHGAP11A RPLP0 MRFAP1 PPP1CC MAGOH SPART NPM1 TMED6 PPP1R18 SEC63 HLA-B SLC1A5 PEBP1 CTSC COX5A RPS16 ACOT7 CCT5 UBA52 RNF213 MYLIP FDX1 COPS3 OXLD1 ZNF75A KHDRBS1 NDUFS6 CFAP251 PCLAF SNX3 CIITA RFX5 ARID3A ATP5MF VPS72 MYO10 VPS28 CEP78 RPSA BCL11A ATP1B3 STK32B SQSTM1 NLRC5 PRAG1 ZNF672 LAPTM5 MKI67 CLCN7 U2AF1 PDLIM1 MIDN MBOAT2 DNAJC4 FADS3 SOX11 TYMS SPAG7 RPL27A MED4 RPL7 RAB11A ESCO2 LILRA2 PDAP1 HOXA10 ATP5PO HPS4 RPIA POLR2J CDC6 MPP1 HSPB1 SERPINB9 GPSM3 SERBP1 RANBP1 CMTM3 PPP1R14B CD68 PRKCB PPA2 KNL1 H2AC14 DHTKD1 RPL14 CNTLN MGST3 BLCAP HNRNPA3 ISG20 FLYWCH2 PCMT1 NDUFS7 PFKL SEMA6A PKM MAP3K13 RAC2 DNAJC15 CD99 FUS ALDH1A1 RPS27 HEY2 CYTH4 EIF5A ZKSCAN1 FCGRT CTNNA1 H2AC17 ERCC1 GLIPR2 MED13L ARPC5L TLE5 FYB1 MT-CO2 MRPL47 CDKN3 IMPA2 CHEK1 UBE2A HACD1 HMGN1 MT2A MT1X LAPTM4A PSMG1 THEMIS2 UBE2J1 IFI16 ASPM VBP1 ARPC1B U2SURP XPO1 RAB4B AIF1 HBG1 CD79A CD72 NDUFB10 KGD4 MIB1 SRP9 HDAC2 H2AC6 IGFBP4 SLC25A5 ALG5 FAM111B ZNF428 PHYKPL SSU72 SLC50A1 CAPZA2 ITGB3BP SEC61G MAPKAPK2 NME1 HNRNPA1 WFS1 CARD16 UPF3A LSM10 SLC27A3 LDHA MAZ PBK TACC3 DIPK1B PIM3 PLIN3 MYDGF LRRCC1 TRA2A CDCA4 MPRIP RFC3 FAM107B SLBP CD96 BSDC1 AKNA MYL6B MAP3K20 PTK2 RPS4Y1 UBE2N MT-CO3 ESD SEC62 ARL2 PSMB2 XBP1 WASF2 NAE1 WTAP CTDNEP1 DHRS4 RPL28 BZW2 LILRB2 SHROOM3 SNRPF PTPN7 RNF152 ZNF274 NEGR1 PDS5B MTDH ICAM2 ENDOV ARHGAP29 UTP18 GLUD1 CMTM8 MRPL14 C14orf132 SCRN2 HNRNPK LAT2 YWHAE RPL11 CEP68 EFNB1 H1-4 SPINT2 ITGAE ALKBH7 C12orf75 DNM2 POLR2K BCL2L1 GMNN NFE2L2 RNASEH2B DRAM1 NDUFC2 HMGN3 CCDC25 TPGS2 EIF4A3 SNRPE ADK VAMP2 NRN1 HACD3 MRPL1 SCARB1 MDK GNG7 HSPA5 NOP56 ELOB ZDHHC3 TOP2A SSB H2AC16 TXNRD1 CARHSP1 RAB5C PSMG2 RPL9 ECH1 STAG3 PSMA1 SF3B5 SSRP1 BCLAF1 AURKB VAV1 PPIH IFT25 LGALS3BP BTG3 UBE2C OXA1L MCM7 DDAH2 ITM2C FEN1 INO80C RSL24D1 RAD21 SLIRP FBXW7 TCL1A EPRS1 CD38 TRAPPC2L TSG101 CIAO3 ARL2BP MPPED2 PTPN18 NICOL1 ID3 CCDC14 PKN1 HLA-DRB5 MRPL51 IQGAP1 DNTT UQCRC1 GPSM2 PAK1 FANCI H2BC12 ORAI2 ACTL6A KAZALD1 GPC2 TXNDC17 RUBCNL ANP32E SYNCRIP MAP3K11 TUBA1A SPINK2 RPL21 RAG1 MDH1 ATPAF1 UBALD2 ACTN1 UGT3A2 TUBA1B IPO5 OST4 TMEM123 DENND3 WDR83OS SSR2 TSPO TPP1 CYTIP JUND HLA-DOB PGAM1 MBNL1 HLA-C H2AC18 IQGAP2 CSRP2 ANAPC11 HNRNPA2B1 NUCLEOLIN RPL35 MAD2L1 IRF7 ACTG1 PCM1 OAZ2 MPC1 ERGIC2 PGK1 TAF15 HSPA14 ATP5MK TPST2 DEK MCM5 MT-ND2 KPNB1 HLA-E AK7 STOML2 SRRM1 PCLO FBXO5 STAG2 KCNK3 FBL UBE2L3 SUCLG1 PSMA4 HMGB2 GAPDH RBM8A TMED2 BEST3 FUBP1 TUBA4A SMC4 SMC1A DCAF12 SNRPD1 HS3ST1 ERV3-1 LITAF TPRKB MMADHC SF3B6 PSMB7 VPS26B PCNA RSRP1 RCC1 RPS8 ATF7IP2 HVCN1 PCDH9 RHOF NDC80 C1orf21 OXCT1 NUSAP1 PTGER2 PIK3C3 HINT1 EIF3M CD63 NAA10 SCCPDH SYNE3 SH3BGRL RPS27L RACK1 H2AC12 ADA RPS15 USP1 RPAIN EBF1 CENPU LIG1 MZT1 CALM2 PTTG1 VPREB3 DKC1 FARP1 SUSD3 RPL19 GSTO1 IFNGR2 GRN ANAPC15 NDUFA3 ODC1 PLD4 KATNAL1 SELENOF CCDC28B CYBA WBP2 LST1 FAM133B ITM2B HNRNPH1 TMCO1 BUB3 HMMR FDPS AGPS SLC39A3 CD69 UGP2 CCT3 NT5C3B SRSF2 YBX1 CBFA2T3 HNRNPR TBCA HNRNPU NPHP4 RASD1 HBA1 RNF141 RPS27A SEPHS2 DCK ISCU MAPK13 CD9 PYHIN1 COX6B1 SOD2 SFPQ DHX9 ANKRD10 KIF22 TBCB POU2AF1 RILPL2 KIF5B TRIM38 LRRC58 NASP AP2S1 PRMT1 C12orf57 TCEAL9 IGF2BP3 TMEM14B SIVA1 SMS OAT EIF1AY RSBN1L HBD OSER1 VMA22 DBN1 RGS19 F8A1 CDC37 BCKDK STRAP RPS3A RPL18A OLA1 KIF15 SPCS3 H2BC18 ARHGAP30 STK38 TMEM9B ATP5MC1 GGH RPS15A KDELR2 RASGRP2 SOCS2 COX6C MZT2B RUVBL2 CCT4 ZNF580 RELT AK1 PML G3BP1 KCNN1 TRAF3IP2 KYAT3 MKNK2 ARL11 JUP CLEC11A KASH5 H2AZ2 CHCHD7 ATF4 PATZ1 GYPC DHRS3 HSPA9 NAP1L1 GLRX3 TAPBP NUCKS1 RACGAP1 H1-3 TIFA NUDT5 SNRPG CDIP1 TMEM106C SEPTIN7 CYCS MAGOHB RPLP1 CYRIA STMN1 SRGN BTN2A2 ATP5PB EXOC7 RPS3 PSMD14 GADD45A RHOB RPS2 RPL32 RPS6 EIF1AX RNASET2 CHD7 EPB41L2 ZNF439 PIGX PHPT1 MYO1G WBP11 ARHGDIB CD53 RPS26 ZNF706 APH1A LCN8 VDAC1 YPEL3 ALOX5 ZNF22 EFHD2 BST2 DERA SLC16A1 B2M TUBB4B TEX30 SCP2 MME FKBP4 PLAC8 COX16 MGMT LSM7 PTEN NUDT21 APPL1 GGCT OPTN DHFR GADD45B SRSF3 S100A13 ADGRG1 HMGB1 MAP2K2 COPE LAMTOR1 DNAJC9 CHCHD10 DPPA4 RFWD3 CD59 UQCRQ LDHB RPL34 TSC2 CHD9 H3-3A CST3 EIF2S2 RAD23A NECAP2 GRINA MACROD2 CENPH HAP1 ABCD4 MT-ATP6 TRIM28 NUF2 CLIC1 NCF4 MACROH2A1 NUDC PAIP2 PTP4A3 PHYH H2AX TRIM27 IMPACT SMAD1 TUBB LMF1 TRPM4 SLC35E3 ZNF367 CENPW HLA-DQB1 HMG20B DUT IDI1 PIK3IP1 FAM111A TUSC2 CEBPE CD52 MAF1 CDKN2A ARHGEF2 IGLL1 CD2AP FTH1 ELP5 SFXN1 HEMGN SPSB3 C1QTNF4 CARD8 CRTAP SMARCE1 EXOSC9 ATP5PF EWSR1 DONSON ASF1B C14orf119 MORF4L1 AKAP13 C1QBP UBE2T FSCN1 PDE4B RPS14 LIMS1 FOXM1 UCHL3 KIF20B ATP5PD PPIL1 EXOC6 SEPTIN6 EBPL SUGT1 PAG1 PDLIM7 CAPN1 CENPF VPREB1 RPL37 CCDC106 NDN SLC51A HLA-F DOK3 TOX NOP53 DAD1 MPST FAM120A TOPORS SMC2 IGFBP7 ACAP1 MT-CYB MCM3 SKA3 DEPDC1B ATP5ME LTAP1 CYGB TLE4 CCNA2 SRSF10 FGFR1 CD40 LRR1 CISD1 PRDX3 INTS3 RAD51AP1 RHOC MXD3 RPL39 MX1 JCHAIN GPR146 LRP10 ARL6IP4 SIRT2 PARK7 CCDC107 HNRNPAB PTPRCAP COXFA4 LYL1 GLO1 SUMO1 HAT1 SDC2 DDX39A FHIT RALY ZCRB1 METAP2 RSBN1 HPRT1 ZNF326 EZH2 EBP CD200 SKP2 PSMA7 COX6A1 TCEA1 MRPS35 COMMD4 RRM1 ZFP36 NAA50 SLC35F2 VPS29 H2AJ RNPS1 LIMD2 HIKESHI RABEP2 APOBEC3B CD27 PRX ARF6 ARRDC3 HLA-DRB1 CMC2 IFI35 SSBP4 SMARCA5 CPSF6 KPNA3 NUCB2 SIAH2 TCL1B MPV17 PRR13 RASA4 HBB VAMP5 PAPOLA SF3B2 UNC93B1 AP3S1 TUSC3 HNRNPF CNN2 ARID5B SPCS2 PTPN6 CEP55 ATP5MJ FAIM SLC44A1 MAP4K2 MPC2 SUDS3 CCT8 HLA-DRA TNFRSF1B

Column: 13073_2020_799_MOESM4_ESM.xlsx-TBL_ALL10_vs_ALL10-d15_G1-gene
Genes (331): NAP1L1 RPLP0 MT-ND1 XBP1 LPAR6 RPL30 TKT LAMB4 DDX5 RPS15A TUBA1A FCRL1 CLN8 EPSTI1 RPL26 RPS11 BCL7A RPS6KA2 LY86 NOVA1 OSTF1 LGALS9 IL6ST NCK1 HLA-DQB1 RGCC IFT57 HBM AFF3 LILRB2 BLVRB RPL6 EDNRB METTL8 CDC42EP3 TRIM38 STAG3 RACK1 SULF2 HPS4 TLR10 RPS16 XAF1 PLP2 RPL36A CLIP1 ADA MDK DNTT RPS21 RPLP1 TRAF3IP2 USP12 NACA S100A9 STMN1 H3-3A ACTB SELL ALDH1A1 MBNL1 TMEM156 PLAC8 PYHIN1 HMGN2 KLF6 OAZ1 PMAIP1 TIMP1 CA2 CALD1 TUBA4A RPSA2 RHOB TUBB RPL8 RNASET2 RPL39 PLD4 CD68 NPY GZMA PTPN6 MAP1LC3B SCAI RPL41 ALOX5AP HLA-DPB1 GSN CCR1 CALHM6 CMTM8 H2BC5 HBG2 RPL13A IFNGR1 ATP5F1E TAGLN2 RPL15 RPL18 SWAP70 RPL5 STX7 C1QTNF4 MME CD200 DGKD SMAD1 WDR1 RPS24 GBP2 RPS8 RPS25 CHRM3 GZMK GPX1 RPL23 RPL3 RPS23 IGLL5 RPS19 RPL27A CYSLTR1 CA1 IFITM3 RPS12 ITGB2 HNRNPA1 ARHGDIB RPS7 RASD1 S100A8 ITM2C HLA-B APOL6 RPS13 RPL36 MYL12A TXNIP IFI44L IRF7 DRAM1 RPL35A PRSS1 RPL31 S100A6 MYADM FAM43A RTN4 H2BC21 ADI1 RPS3A PLAAT4 NKAIN4 PLSCR1 TBC1D10C SNX5 KCNN1 RPS9 RPL24 MT-ND4 HACD1 RPS15 RBMS3 RPL23A RPL22 MORC1 EIF3E LST1 VIM H2AC6 ARPP21 CYTL1 PLEKHA2 RPL32 ODC1 FCRL2 ITM2B SLC31A2 POU2F2 CYRIA CTSB BANK1 RPL11 RPL38 HBB NPM1 PRXL2A SPIB TPT1 AIF1 RPS3 MSI2 PHYH REXO2 HLA-C RPL10 H1-2 CYTH4 LYN HLA-DPA1 ISG15 KRTCAP2 BTG1 EEF2 RPLP2 HVCN1 RPL19 RPL7 RPL14 HLA-DRB5 TCF3 HLA-DRB1 ATP6V0E1 CPM HBG1 FTL SKAP2 NUDT3 HMGA1 CORO1A DDIT4 GADD45G AHSP HLA-E PDIA3 PDE4D KLF2 RPS14 LAT2 MS4A1 SFXN1 RPL9 DUSP1 UTRN ARPC2 LAPTM5 RPL18A IRF8 RPL34 DPYSL2 SLC25A6 MYL6 HSPB1 NOP53 HLA-A S100A4 LGALS3BP ARF5 PTPRE RPS6 DRAP1 RPS20 HSPA4 CEBPD RHOC RPS18 ZFP36L2 MT-ND2 CRMP1 LMF1 S100A13 RPL7A SEC62 HS3ST1 RCN2 RPL4 EEF1A1 HLA-DQA2 DPEP1 HLA-DQA1 RPS26 GRK5 TSPAN7 TMSB4X LEF1 RPS27 NCF1 GAPDH SYNGR1 RPL28 RPSA CD55 CD74 RPS2 PHKB TCL1A CYBA RPL35 RPS28 CD27 RPS29 IFI6 CPQ RPS27A OAS3 RPS4X CD58 RPL29 ADAP2 SYT1 CYB561A3 RPL37A RPL37 RPL13 CD52 RPS5 RPS10 CD34 TMEM100 B2M FHIT JUNB CTHRC1 HLA-DRA USP18 SSBP2 SESN1 NT5E SLC25A37 CD79B EVI2B GADD45B RUNX1 ARHGAP24 RCSD1 H2BC12 H1-0 RPL12 SOX4 RPL10A

Column: 13073_2020_799_MOESM4_ESM.xlsx-TBL_ALL12_vs_ALL12-d15_G1-gene
Genes (360): TRIM38 S100A4 RPL32 RPS8 LCN8 GNAS TBCB RPS21 SPN HSPB1 SFT2D1 PLAC8 RPS3A PTPN6 RPLP2 SUMO1 RPL21 CD69 ARMH1 RPL8 TLR10 RPS3 ZNF428 LDHA RPS17 SNX3 FKBP1A RPL27A ATP5F1D RUNX1 ADI1 BID LGALS9 AK5 HLA-DPB1 CD79A WDR74 ZFP36L2 IKZF1 ARL6IP5 ATP5IF1 RPL13A PTPRCAP MICOS10 MT-ND1 RASAL3 LST1 HBA2 CHST15 CD52 MT-CO3 RPL37 HLA-DQA1 CALD1 TMEM256 GLRX RPL39 RPS24 EFNB2 SKAP2 EIF3H ANAPC16 MT-CO2 SMIM24 RAG1 HS3ST1 MLXIP SOX4 TPM4 PPP1CA RPS11 DUSP1 DRICH1 YBX3 ESAM RPL26 MILR1 HLA-DMB RPS9 PARK7 DPYSL2 LY86 SEC62 RCN2 RPS18 MAP4K2 ENO1 MYLIP NRN1 MME RPLP0 RCBTB2 CPQ RPL36A RPS19 RPL18 RPL14 EEF1A1 TCL1A ZFP36L1 RAMP1 ELK3 RPS4Y2 DSC3 RPL22 FADS3 XAF1 TMED6 H2BC21 RPL28 MACROD2 TGFB1 RAB1A MIF VAMP2 HNRNPA1 EEF2 MGMT RPS13 PRDX5 CCDC106 MYL12A TPM3 ACTB RPS12 GSTP1 RPL34 RPL11 RPL35 CAPG LAIR1 SEPTIN7 RPS16 MT-CO1 HLA-DRB1 NREP TMSB10 MT-ND4L BST2 CMTM8 SELENOT PRELID1 NAP1L1 ARPC2 RPS6 SSBP2 PRXL2A NARF PSME2 LAMTOR4 BLCAP ARPP21 STT3B RPL31 TCL1B BAALC UBE2J1 SELL HLA-DRA RFLNB TERF2 JUNB RPS5 IRF7 RPS29 CTHRC1 CD164 SIRT2 TBC1D10C HMGN3 HLA-DOB RPS28 RAB5C SORBS2 MDK SYNGR1 ARPC5L HLA-DPA1 PHACTR1 PSMA7 RPL6 TPT1 S100A13 BANK1 NINJ1 ARHGAP24 H1-2 RPL18A RPL10A GNG7 SERF2 ATF4 CIB1 SYT1 RPL3 RPS15 CD68 PET100 CYGB H2BC12 PAG1 HACD1 IGFBP7 CORO1A H1-10 FAM107B RPL36 ETV6 MT-ND2 CHCHD7 RPL7A H2BC5 ERG SNX5 RPL30 LTB SNX2 LAT2 CYSLTR1 MAP1LC3B FCGRT DRAM1 HLA-DQB1 LYRM4 RPS2 POU4F1 BIN1 RPL29 FAM3C PARP1 PTMA LPAR6 MYL6 EVL RPL38 IRF2BP2 RPS27A RPS27 RNF141 TSPAN13 RPL17 CAPZB YPEL5 RACK1 CAP1 NFKBIA PHYH GAPDH JCHAIN TCF3 H1-0 JUN HACE1 IFI6 H2AC6 CD79B PSMC5 RPL37A MT-ND3 LEF1 HBB LILRB2 TMSB4X ALOX5AP NPY RPL15 RPS20 SUPT4H1 UPF2 ITM2C TIMP1 SDC2 EIF2AK2 RPL7 YWHAB BTG1 LSM4 GRK5 CYTL1 RPL19 SMAD1 FRMD4B POLD4 PTPRE PRKAR1A ORAI3 FOS SLC38A5 RPL35A TSC22D3 UCP2 RPS4X ARPC5 ISG20 PNRC1 EVI2B MACROH2A1 CYB561A3 BTK OAS1 RPL10 S100A6 SH3BGRL3 MSH6 HLA-DMA CYRIA CYBA HSPA4 HLA-B ACVR1C PPP1R18 FST GDI2 CCND3 UQCC2 B2M SERINC5 IFI44L RPL23A RPS15A NCF4 NUCB2 EPSTI1 MS4A1 POU2AF1 CRMP1 SPCS1 CD27 RPL13 CD22 NTHL1 TSPO RPL41 CFL1 RPL12 CD74 CFAP251 RPSA DYNLL1 RPS23 RPL5 IGLL1 HPGD HMGN2 RPL9 FTH1 GUK1 TSPAN7 IFITM3 PLD4 PPP1CC RPLP1 RPS25 TAGLN2 HVCN1 CD72 LIMS2 PDLIM7 NDUFB2 HBA1

Column: 13073_2020_799_MOESM4_ESM.xlsx-TBL_ALL10_vs_ALL10-d15_G2MS-gene
Genes (103): RPS9 RPL34 RPL13 RPS3A SESN1 RPS28 RPS23 SLC25A6 EEF1A1 TXNIP FAM43A RPLP0 RACK1 RPL30 RPL8 RPL15 PMAIP1 ACTB HLA-DRB1 RPS13 RPSA RPL23A NPY RASD1 RPL10A RPS24 LAPTM5 TMEM100 HBB RPL12 CD74 RPS15A RPS19 RPS11 RPL31 RPS27 MS4A1 TPT1 RPS3 B2M RPL3 RPL27A RPL22 RPL18A NACA RPL28 HLA-DRA HS3ST1 RPL11 HLA-C RPS15 RPS18 RPL26 IFI16 IRF8 RPL6 RPL41 RPL13A RPS5 RPS2 RPS25 TMSB4X RPL36 GSN RPL36A RPL5 RPS21 RPL39 RPL35 DNTT RPL18 EDNRB RPL38 RPL19 RPL29 RPL4 RPS12 IFI6 RPS4X RPS10 RPL7 RPL37 RPLP2 RPL7A RPS14 BTG1 RPL35A RPL14 RPL9 EEF1B2 RPS6 RPS29 NOP53 RPS8 MME RPL24 CMTM8 GZMA RPL10 RPLP1 EEF2 CALD1 RPL32

Column: 13073_2020_799_MOESM4_ESM.xlsx-TBL_ALL12_vs_ALL12-d15_G2MS-gene
Genes (303): RPL41 UCP2 RPL12 RPL37A RPL29 TLR10 GUK1 FADS3 S100A4 HS3ST1 EVI2B RPL13A ZFP36L1 MACROD2 NDUFB2 RPS24 CAPZB CD52 SDC2 PTPRE ARPC2 MICOS10 CHST15 TMSB10 RPL7A PCBP1 LILRB2 MACROH2A1 SMARCC1 BLCAP IGFBP7 JAKMIP1 CD47 RPL4 RPL34 HLA-A LPAR6 TMSB4X MYO1G LIMS2 EEF2 MT2A LEF1 GPC2 ARMH1 SORBS2 RPLP0 CORO1A HLA-DRA CYBA HNRNPA1 HVCN1 ALDH5A1 C1QTNF4 RPL13 HNRNPA1L2 LDLRAD4 S100A6 SFT2D1 MS4A1 CD69 TCL1B B2M TNFSF4 GNAS RPL5 RPL26 ALOX5AP PNRC1 RCBTB2 RPL22 RPL36 RPL3 TCF4 MYL6 RPL18A TMED6 ADA ADI1 RPL10A CD27 PDLIM7 RPS29 SLC38A5 TSPAN7 FKBP1A RAC1 RPS20 SOX4 H1-3 RPLP1 IGLL1 RPS5 LAPTM5 SPN JUN RCC2 CSRP2 HLA-DPA1 TPT1 ITM2C RPS17 BIN1 ARPC5 NRN1 CYSLTR1 RPS15A RPS28 RPL23A LCP1 BANK1 RPL35 HLA-DMA RPS19 RPS13 HACD1 SMIM24 CFAP251 ENO1 ARPP21 ARL6IP5 CHCHD7 EIF3E RPS27 CD58 DYNLL1 EMP3 CD79B PAG1 RPS15 LST1 CMTM8 CAPG RPL23 OAZ1 RPL30 AK5 RPS23 ETV6 RPS6 PLD4 IFI44L ZFP36L2 HSPB1 FRMD4B PTPRK RPL38 RPS12 EFNB2 FOS STAP1 SH3BGRL3 YWHAB RPL9 RPLP2 CD68 HLA-DPB1 RPL17 YBX3 RPS9 STX7 FTH1 PRX GNA15 PRKAR1A CD22 YPEL5 RPL7 DPYSL2 DUSP1 CALD1 PLAC8 FABP5 TMEM256 RNF130 NPY MME RPL31 RPL15 PRR13 NUCB2 MDK SNX3 MAP4K2 CYTH4 CCND3 LTB CYRIA CTHRC1 VAMP2 LCN8 SNX5 NDUFAF3 RPL35A RPS3A PTPN6 RPL19 IFITM1 FST GRK5 EEF1A1 VSIG10 HBB HLA-B CYGB RGS18 RPS16 NREP RPS7 CIB1 CYTL1 EVL RPS4Y2 CD72 ACTB SEPTIN7 TSPO IRF2BP2 HEY2 HSPA4 CD74 RAMP1 RPS21 HBA2 TMEM71 SUMO1 RPS25 BEST3 MT-ND3 SMAD1 RPSA MKNK2 RPL37 HLA-DQB1 RAP1B KRT10 DRAM1 PTMA ETS2 PSMA6 RPL14 CYB561A3 BCL2 FSCN1 TIMP1 HLA-DRB1 RPL6 PHYH HBA1 SLC25A6 UBASH3B HSH2D ORAI3 HLA-DMB PPP1R18 RPL28 H2BC21 RPS4X GAPDH POLD4 ARID5A ATP6V0D1 STING1 SEC62 MT-ND1 TCL1A RPL8 CRMP1 RPS3 RPS2 LAIR1 PID1 RPL36A PPP1CA CAP1 RPL39 ELK3 POU2AF1 TBC1D10C PTPRCAP RPL11 RPL32 TERF2 LGALS9 YWHAZ RNF141 RPS11 RPL10 DSC3 HACE1 MIF CPQ SELL DRICH1 EPSTI1 MYL12A RPS18 IFITM3 SYNGR1 HLA-DOB HLA-DQA1 TGFB1 CD79A

Column: 13073_2020_799_MOESM4_ESM.xlsx-TBL_leukG1_vs_proBG1_pedBM-gene
Genes (453): ANAPC16 ESD PSMB3 RPS18 MT-ND4L HINT1 UQCRQ LY6E HMGA1 EVL SUMO1 NREP CLK1 FAM241A RBBP4 HLA-DPA1 SRP9 AIMP1 PHB1 DAZAP2 H3-3B SRP14 TPM4 RPL36 MT-CO1 SEPTIN7 SNRPD2 HLA-C CLIC1 SH3BGRL NDUFB11 GLUL MIS18BP1 ALDOA EIF3E IER2 HLA-DRB1 PSME2 RBM3 MIF RPL7A SRSF3 CYTH4 TIFA GPSM3 RPL9 SEC61G N4BP2L2 EEF1A1 RASGRP2 ERP29 CEP135 LSM7 PAIP2 PPP4R3B EPC1 SSBP1 BCL11A CYFIP2 CCNL1 CD9 MARCKSL1 REXO2 DNAJB1 RBBP6 SUSD3 RPL5 PCBP1 PSMA7 PCNP FKBP1A SYF2 TMEM107 RPL34 ATP5MJ SLC38A2 SERP1 TNK2 HSP90AA1 RPL36AL HBD ACTN1 TMSB10 RPL17 TMEM123 TOP2B ZNF706 DRAP1 CA1 FABP5 CD79A PTMA KTN1 RPS12 DEPP1 TCL1A EIF1AY CYBA UBE2J1 SRSF11 RPL32 EEF2 RPL27 LST1 RPS27A RPS15A GYPC MORF4L1 ATP6V1F SNX3 RPL39 HSP90AB1 HNRNPA3 SEPTIN6 RPL15 RALY RNASET2 CALM1 HBB TRAM1 STRAP AP3S1 CD38 FXYD5 VAMP2 ANKRD10 RAB11A SOX4 MYLK IFI44L TLE4 EAPP RAN SSR2 CD52 H1-0 MTF2 HNRNPDL PCLAF HLA-E UFC1 TERF2 RPL7 SLC44A1 LAIR1 HNRNPH1 DPEP1 DOCK8 LDHB PPP1R14B DENR OAZ1 IDI1 H2BC21 ATP5PO FCGRT NDUFB1 HLA-A MYB MT1X SRGN ATP5ME CCDC28A SUB1 SRSF6 IGLL5 HLA-DRA CD37 CD99 RNASEH2B HMHB1 DUSP1 MACROH2A1 BRK1 PYURF COXFA4 RPL35A RPL37 TRA2B DCK ALOX5 SNX2 LTB RPS21 AP2M1 NAP1L1 RPS27 FXYD2 DDX5 CBX3 SNU13 ATP5F1D UBE2N S100A8 RPS19 PTGES3 COX6B1 HCST RPL26 GDI2 MPP1 CXCR4 ATP5MF NUCLEOLIN COX8A TRA2A STAG3 POU2F2 RBM39 MSI2 ISG20 CANX RPS26 GSTP1 SMDT1 CORO1A SERBP1 ITM2B ARPP21 TLE5 ERH HLA-DPB1 JUND SKP1 UBE2D2 EIF4G2 EID1 DEK IFI16 FTL EGFL7 HLA-DRB5 SOD2 CD19 DNAJB9 GADD45B UBXN1 SFPQ HBA1 FTH1 MT-ND2 DNTT SLC35E3 ABHD3 MT-CO3 RANBP1 TUBB RPL10 KIF5B NOP53 KLF6 TOMM22 RPS8 QRSL1 LYZ C11orf58 ACADM FHIT RPS29 OSTC VDAC1 PFDN4 POMP RPL21 HLA-B TBCA CCN2 BLNK CD69 AGPAT2 MEF2C RHOA ERV3-1 METAP2 PNRC1 RPS13 RCSD1 MX1 LIMD2 PPP1R15A HMGN3 PPIA HLA-DMA AHSP RPL23 SF3B6 KRT10 WASF2 H4C3 CD53 H1-2 TPI1 DDX3X SLC25A5 EBF1 HNRNPM SRSF7 WTAP RPL30 DUSP26 RBM8A ATP6V0B COX7B GNG11 MT-ND1 NPY LITAF YPEL5 CYGB LHPP AKAP12 S100A9 ARL4A H2AZ2 RTN4 MGMT HHEX AHI1 MT-ND4 PSMA4 RNF139 SDCBP PKM YWHAQ RPS4Y1 FUS RPL13 AP1S2 PTPRCAP HBM NPC2 PRPF38B NDUFB10 C12orf57 MT-ND5 ARPC2 HMGB2 BTG2 H2AZ1 UBE2D3 SEC63 PTCH2 YWHAZ H3-3A MZT2A TCL1B ISG15 UQCRH PCDH9 DUT TUBA1A COX7A2L TOMM7 MAD2L2 MYL12B ATP6V1G1 LEF1 LAPTM5 SAP18 RPS15 GPX1 CNBP KLF10 CCDC25 MZT2B RSL24D1 MYL12A MSH6 CDC42 H1-10 PIK3AP1 SRSF9 PRKACB COX6C HMGN2 AMD1 ATP5MK TRAF3IP2 VAMP8 PAPOLA SEC62 HNRNPA1 RGS2 ORAI2 SRSF2 HLA-DQB1 GAPDH ZNF22 UBL5 FOSB PCBP2 HNRNPUL1 IGLL1 CCDC112 NEDD8 P4HA2 MT-ND3 INSR VPREB1 ANKRD28 RPL23A RBMX JUNB HLA-DQA1 HNRNPU SIAH2 SELENOF THOC7 RPL6 ROMO1 TMEM263 TPT1 MAP1LC3B PPP1CA RPSA ARF6 HLA-DMB MT-CYB B2M JUN ZFP36L2 FOS ATP6V0E1 SOCS2 AIF1 FOXO1 CD79B KLF4 TXNIP DDAH2 CD74 RPL31 EIF1 ATP5F1B PSMB9 ARL6IP4 HSPB1 PPP1R18 COX7A2 HBA2 TBC1D10C BTF3 ARPC1B H2BC12 CBFA2T3 MT-ATP6 RPS28 SPCS2 MDM4 ID3 CCDC81 RAG2 TCOF1

Column: 13073_2020_799_MOESM4_ESM.xlsx-TBL_leukG2MS_vs_proBG2MS_pedBM-gene
Genes (660): UBE2C RPL27A GPX1 GNG11 USP48 NFKB1 HLA-DRB1 RBBP8 PSMA6 USP1 C12orf57 HLA-C PM20D2 MYO1G SRGN DCUN1D5 CCDC34 CCNA2 CD38 HADH CANX GNA15 RPS26 KIF11 RPL4 PSMA4 CCDC81 RPS23 HLA-DPA1 EMP3 RPL7 ACTN1 SNRPG TIMM23 ANKRD28 DDAH2 LGALS1 EIF3F ECHDC1 PTP4A1 ECH1 RPL6 RCSD1 PDS5B AP3S1 RPS25 RPS29 PPIA LAIR1 RSL24D1 CEP78 TMX1 RPS20 TSPAN7 SKA3 LITAF CLSPN MSI2 ACTR3 ETF1 CCNL1 SLC16A1 FCGRT UCHL3 PSIP1 SNRPD1 FBXO5 INKA1 MED13L H2BC12 AGPAT2 CENPE SP1 CLEC2B DONSON DCK UCP2 RPL5 LYRM4 S100A8 VAMP5 RPL36A KLHDC2 PPHLN1 ARPC1B H1-0 SOCS2 EEF2 HLA-DQA1 PSMB5 CCN2 CAPZA2 FTH1 ABHD13 ZNF22 HLA-A DSTN TFAM RTN3 HNRNPF BAX RPL10 FRG1 FAM120A SPDL1 MKI67 CNOT9 SMIM15 BTG1 SMS CDK2AP1 FTL PHYH HBB EGFL7 PFKL RPL21 KLF4 MAD2L2 CAPRIN1 DARS1 HSP90AA1 KTI12 CENPK POLD4 GSPT1 FKBP8 DEK ALG6 LRR1 SRPK1 APOLD1 JUN ARHGAP11A H2AZ2 TXNDC9 PDLIM7 RHOB CBX3 RNASEH2B GRINA ZNG1B IGLL1 RPL13 BIRC5 MYEF2 SAXO6 CYBA RBBP4 VDAC1 STAG1 HLA-DOA RSRP1 LTB MAP3K20 ANP32E ABCD3 CXCR4 RPL17 FXYD2 ATP5MC3 CKS2 BCL11A HNRNPR CDK1 TOB1 GMFG ME2 SKP2 EZH2 HBD DERA WASF2 SKA2 MYL6 MBNL1 RAD21 HBA2 RPS18 GSTO1 HAT1 E2F2 CARD16 TUBA1B CDC6 INTS3 PPA1 UBE2I DNAJC15 GPSM2 CRIP1 ARF1 ZDHHC13 NUDT21 TMEM123 ARF6 ARPP19 SNU13 COX6C MT-ND2 ACTB RPL7A RNF141 RPS17 CIAO3 FKBP1A S100A13 HNRNPU FAU TCEAL9 IPO5 RPS21 AHSP MGST2 MT2A CHCHD7 MAF1 SIAH2 STRADB DLGAP5 PMAIP1 HLA-DRA EIF1AY RAD23A TPX2 NEIL1 NDUFB1 HNRNPA3 RPS16 ESCO2 MIF S1PR4 NLRC5 HLA-B NIPSNAP3A EEF1A1 H2AX HLA-DMA CENPU CBFB RPL10A NUCLEOLIN RAG2 RPS4X HJURP CCNE2 RRM2 ECM1 NUF2 HLA-DQB1 GOLIM4 ALOX5 B2M PTP4A3 GADD45B CDCA8 PGLS ACTL6A NEK2 RAB13 LGALS3BP G3BP1 MDH2 TMA16 RAD51AP1 GGH LSM6 CD52 TRA2A POLR2K CDCA3 SKP1 AGPS SMAD1 DRC8 CD27 TCL1A SRSF6 NENF MZT1 HMGB1 HNRNPK UBE2V1 RPL18 NUP37 RPSA STT3B FBXO4 TMEM70 TERF2 HHEX XPO1 FADS3 HMGN2 H4C3 RPL19 GLRX5 FOSB CCDC152 TLE1 RPS3 POT1 NUSAP1 MYC RCN1 CENPW FABP5 DEPDC1 RPS19 MT1X RPS4Y1 C1orf21 LSM5 POLR2L RPS9 ESD PTTG1 UGP2 CTBP2 LPXN CYTH4 RAB5C TGFB1 FAM111A GLUL CASP2 MCMBP GGNBP2 RASGRP2 ACTR6 ATP6V0E1 JUND LDHB GPX4 ARL4A SRSF2 PBK SLC20A1 KIF14 TLE4 TMEM256 PRPS2 CPNE2 UPF3A ZWINT S100A9 CEP55 RPL15 ATP5MK WTAP FAM241A PTAR1 LAPTM5 MACROH2A1 CENPQ HACD1 NUCKS1 SPINK2 HLA-DRB5 HMGB2 CACYBP PHGDH CNOT1 DPPA4 DEPDC1B HMGN3 HBA1 NPY PRKACB TRAM1 RFWD3 MDK NRN1 MAD2L1 PKN2 CDKN3 TOP2A PCDH9 HMMR XBP1 RPL34 SPCS2 KYAT3 TACC3 GCA TMED2 C8orf88 ATP8A1 PCBD2 BRK1 UBE2J1 CDC37 VBP1 LYZ IDI1 LST1 SPC25 SUSD3 SEPTIN7 CNTLN NOP53 PAICS RPL39 KIF20B NOP58 MAGOH CBFA2T3 HLA-DMB FXYD5 TXN RNF152 SEC61G RMI2 MRPL42 PPDPF AP1S2 AMD1 KLF6 VPS26A AIF1 PPP1R18 PAK1 PPA2 CKS1B PPP3R1 SOD2 RPS11 GYPC ATP5MJ CXXC5 CD63 KTN1 LMNB1 CENPA TEX30 TCL1B MYB SH3GLB2 SLC27A3 H3-3A ADA TMEM106B PAN3 CIP2A SLC35E3 RPL27 HNRNPH1 ANAPC15 ACAP1 RPL36AL PDLIM1 MGAT1 AURKB GNG7 NPM1 PARPBP ARL6IP1 MRPL1 MARCKSL1 CLIC1 TPP2 RCHY1 DIAPH3 SMC4 LSM4 CD19 EPSTI1 SMC2 PCNA ARPC3 IFT25 ALG5 SRRM1 AK1 IGFBP7 ORAI2 UBE2N DYNLT2B MATR3 PLK4 RAB10 TPT1 SLC71A2 KHDRBS3 RACGAP1 CD9 FYB1 SMNDC1 RNASET2 TYMS PRKCB PPP1R15A CALM2 SEPTIN6 RPL13A HMGN5 THEMIS2 CD79A RTRAF ERH ITM2C TPGS2 MCUB RANBP1 RPF1 GLUD1 BCLAF1 AKAP12 ZNF367 PKIG TMEM126A HDAC2 STK26 RPL26 CCDC85B CIRBP DNTT WDR83OS GALNT2 BEX3 PCGF5 HSPB1 TRA2B CDKN2AIP STARD3NL EXOSC8 NPPC MGMT NEDD1 RB1 PRC1 CD69 RPL9 NDUFAF1 ISG20 DUSP1 ADK HDGF VIM MDFIC DUT STAG3 MAGOHB LSM7 UCHL5 SNAP23 BCAT1 OXCT1 ZNF706 MTHFD2 OAZ1 HMGN1 DBN1 RPL28 HLA-DPB1 RACK1 LRRFIP1 DHRS7 GPSM3 SLC44A1 KCTD9 TXNIP NGLY1 JUNB PAPSS1 BIN1 CENPN IFI16 SYNCRIP NOL11 CTSC CMTM3 CCNB1 H2AZ1 SFPQ BCL7A HNRNPA2B1 BZW1 MAP3K13 TBL1XR1 SPAG7 FAM111B RPL30 PCLAF SATB1 C4orf46 PTPRCAP NDC80 SGO2 RGS19 YWHAQ PTPN18 SESTD1 LDHA TXNDC12 STK32B HLA-E PURB RPL29 CYFIP2 UBQLN1 EIF2S2 FANCI NCAPG CCNB2 SRSF3 ADGRE2 STMN1 ERV3-1 TUBB4B CD96 DHX15 MZB1 TMEM263 TPI1 COX17 GTSE1 ITGB3BP HNRNPC EBF1 ATPAF1 KLF10 CHAF1A RRM1 CKAP2 TRAF3IP2 FOS CENPH JUP TPM4 SLC25A6 WBP1L NINJ1 ANKRD10 TRIM13 ITM2B PTMA ASPM TFDP1 KIF23 KMT5A GAPDH CDC20 RFC3 RPL11 DIPK1B IMPACT EDF1 RO60 CD37 KIFC1 SRP9 OAT MAT2B CENPF NAE1 TOP2B RNH1 ZNF711 CD74
